Paper: PMC7471999
Source: Rummagene, which extracts columns of genes from supplementary tables. Genes are given as human symbols even where the study used another organism, and not in the table's order.

Column: sensors-20-04359.nxml--Feature_Set
Caption: Aiming to compare the obtained results with those presented in the literature, **Table 5**  Sign Language recognition (SLR) systems with sEMG as input and their main characteristicsASLGSLCSLLibrasKSL
Genes (6): BAG6 C6orf47 CLIC1 GPANK1 MSH5 PRB3
